Gene lists read by software from the paper's tables and supplementary files (Rummagene). Names were converted to human gene symbols, whatever the organism studied; row order is not kept.

Genes (7): AKT1 CDH2 GAPDH MMP2 MTOR PIK3CA PTK2
Column: 41598_2023_46091_MOESM1_ESM.docx-1-Gene_name
Caption: not in normal urothelial cells. (A) Western blot analysis of FAK and p-FAK in T**2**  Supplementary Information

Paper: PMC10628262
